Gene lists read by software from the paper's tables and supplementary files (Rummagene). Names were converted to human gene symbols, whatever the organism studied; row order is not kept.

Genes (7): BTK, CASP5, EEF2K, GZMA, NR1H2, RIPK3, SDHB
Column: fonc-12-904464.nxml--Primer; fonc-12-904464.nxml--Genes
Caption: EEF2K, GZMA, NR1H2, RIPK3, and SDHB, Figure 3C , whose coefficients are shown in **Table 2**  Pyroptosis-related signature scoreGZMACASP5SDHBEEF2KNR1H2RIPK3BTK

Paper: PMC9330598
